Paper: PMC10913019
Source: Rummagene, which extracts columns of genes from supplementary tables. Genes are given as human symbols even where the study used another organism, and not in the table's order.

Column: fendo-15-1258982.nxml-Table_2-Gene
Genes (7): ACSM3 CADPS2 EPB41L1 KRT32 PDZRN3 RYR2 SLC30A9
